Gene lists read by software from the paper's tables and supplementary files (Rummagene). Names were converted to human gene symbols, whatever the organism studied; row order is not kept.

Genes (30): CCR7, CD101, CD244, CD27, CD28, CD44, CTLA4, CXCR3, ENTPD1, FAS, FOSB, FOXP1, HAVCR2, IL2RB, IL7R, LAG3, LAYN, LEF1, NR4A1, NR4A2, NR4A3, PDCD1, PECAM1, PTPRC, SELL, STAT4, TCF7, TIGIT, TNFRSF18, TOX
Column: 41591_2024_2875_MOESM3_ESM.xlsx-Supp_Table_4-Supplementary_Table_4_Gene_Signatures

Paper: PMC11031404
